Paper: PMC8889396
Source: Rummagene, which extracts columns of genes from supplementary tables. Genes are given as human symbols even where the study used another organism, and not in the table's order.

Column: 10796_2022_Article_10254.nxml--
Caption: and could cause harm to people who exhibit sensitive mental health conditions (Luxton, 2020) (AD**3**)  Derived issues from application domain & literatureAD1AD2AD3LI1LI2LI3LI4
Genes (5): TGM1, APP, LIPN, ABCA12, CYP4F22
